Paper: PMC10867182
Gene lists read by software from the paper's tables and supplementary files (Rummagene). Names were converted to human gene symbols, whatever the organism studied; row order is not kept.

Column: DataSheet_1.pdf-1-Gene
Genes (15): ACTB GAPDH H3-3A IGF1 IGF1R IGF2 IGF2R IGFBP1 IGFBP2 IGFBP3 IGFBP4 IGFBP5 IGFBP6 RPS9 VPS4A
